Gene lists read by software from the paper's tables and supplementary files (Rummagene). Names were converted to human gene symbols, whatever the organism studied; row order is not kept.

Genes (293): ABAT, ACAA1, ACAA2, ACACA, ACACB, ACADL, ACADM, ACADS, ACADSB, ACADVL, ACLY, ACO1, ACO2, ACOX1, ACOX3, ACSBG1, ACSBG2, ACSL1, ACSL3, ACSL4, ACSL5, ACSL6, ADPGK, ADSL, ADSS1, ADSS2, AGXT, AGXT2, ALDH4A1, ALDH5A1, ALDOA, ALDOB, ALDOC, ANPEP, ASL, ASNS, ASPA, ASRGL1, ASS1, BPGM, CAD, CPS1, CS, DDO, DERA, DLAT, DLD, DLST, EHHADH, ELOVL1, ELOVL2, ELOVL3, ELOVL4, ELOVL5, ELOVL6, ELOVL7, ENO1, ENO2, ENO3, FASN, FBP1, FBP2, FH, FOLH1, G6PD, GAPDH, GAPDHS, GCK, GCLC, GCLM, GFPT1, GFPT2, GGT5, GLS, GLS2, GLUD1, GLUD2, GLUL, GLYCTK, GOT1, GOT2, GPI, GPT, GPT2, GPX1, GPX3, GPX4, GPX8, GSR, GSS, H6PD, HACD1, HACD2, HACD3, HACD4, HADH, HADHA, HADHB, HK1, HK2, HK3, HKDC1, HSD17B12, IDH1, IDH2, IDH3A, IDH3B, IDH3G, IDNK, IL4I1, LAP3, LDHA, LDHAL6A, LDHAL6B, LDHB, LDHC, LDHD, MCAT, MDH1, MDH2, ME1, ME2, MECR, NIT2, OGDH, OGDHL, OXSM, PC, PDHA1, PDHA2, PDHB, PDHX, PFKFB1, PFKFB2, PFKFB3, PFKFB4, PFKL, PFKM, PFKP, PGAM1, PGAM2, PGAM5, PGD, PGK1, PGK2, PGLS, PGM1, PGM2, PKLR, PKM, PPAT, PRPS1, PRPS1L1, PRPS2, PSAT1, RBKS, RGN, RIMKLA, RIMKLB, RPE, RPEL1, RPIA, SDHA, SDHAF1, SDHAF2, SDHAF3, SDHAF4, SDHB, SDHC, SDHD, SLC16A1, SLC16A10, SLC16A11, SLC16A12, SLC16A13, SLC16A14, SLC16A2, SLC16A3, SLC16A4, SLC16A5, SLC16A6, SLC16A7, SLC16A8, SLC16A9, SLC1A1, SLC1A2, SLC1A3, SLC1A4, SLC1A5, SLC1A6, SLC1A7, SLC25A1, SLC25A10, SLC25A11, SLC25A12, SLC25A13, SLC25A14, SLC25A15, SLC25A16, SLC25A17, SLC25A18, SLC25A19, SLC25A2, SLC25A20, SLC25A21, SLC25A22, SLC25A23, SLC25A24, SLC25A25, SLC25A26, SLC25A27, SLC25A28, SLC25A29, SLC25A3, SLC25A30, SLC25A31, SLC25A32, SLC25A33, SLC25A34, SLC25A35, SLC25A36, SLC25A37, SLC25A38, SLC25A39, SLC25A4, SLC25A40, SLC25A41, SLC25A42, SLC25A43, SLC25A44, SLC25A5, SLC25A6, SLC27A1, SLC27A2, SLC27A3, SLC27A4, SLC27A5, SLC27A6, SLC2A1, SLC2A10, SLC2A11, SLC2A12, SLC2A13, SLC2A14, SLC2A2, SLC2A3, SLC2A4, SLC2A5, SLC2A6, SLC2A7, SLC2A8, SLC2A9, SLC38A1, SLC38A10, SLC38A11, SLC38A2, SLC38A3, SLC38A4, SLC38A5, SLC38A6, SLC38A7, SLC38A8, SLC38A9, SLC3A1, SLC3A2, SLC43A1, SLC43A2, SLC43A3, SLC7A1, SLC7A10, SLC7A11, SLC7A13, SLC7A14, SLC7A2, SLC7A3, SLC7A4, SLC7A5, SLC7A6, SLC7A7, SLC7A8, SLC7A9, SUCLA2, SUCLG1, SUCLG2, TECR, TKT, TKTL1, TKTL2, TPI1, TXNDC12, UCP1, UCP2, UCP3
Column: EMMM-15-e15674-s015.xlsx-Dataset_EV2-Gene
Caption: downregulated metabolic genes (13/15) harbor at least one miR‐31 seed sequence (Fig 1B; Dataset **EV2**)  Dataset EV2  Click here for additional data file

Genes (369): ADAM15, AFG2B, AGO2, AIDA, ANAPC2, ANKLE2, ANKRD16, ANXA6, ARFIP1, ARL1, ARL3, ARMC9, ASF1A, AURKA, BANF1, BCCIP, BCKDK, BCL10, BCLAF1, BLMH, BPTF, BUB1, C10orf88, C12orf57, C2CD2L, C8orf33, CALD1, CALU, CAMSAP2, CAPN7, CAPZA1, CAST, CCDC86, CCNB1, CDC123, CDC20, CDKN2AIP, CDT1, CENPH, CEP170, CEP43, CEP97, CERT1, CHERP, CIRBP, CIT, CKAP2L, CKS2, CLK3, CLMN, CNOT7, COIL, COMMD5, CORO1A, CPD, CREBZF, CRK, CSTF3, CYCS, CYRIB, DCK, DCP2, DDX10, DDX18, DDX49, DDX59, DGKH, DHX16, DHX30, DNAAF5, DNAJC3, DPCD, DPH6, DRAP1, DYNC2H1, DYNC2I1, EAF1, EARS2, ECD, EEA1, EIF3B, EIF5B, ELOA, EPB41L1, EPHB4, ERCC5, ERCC6L, ERI1, ERLEC1, ESF1, ESYT2, EYA3, FAM3C, FOXK2, FXR2, G3BP2, GAA, GABPA, GAN, GATC, GDAP1, GDI1, GEMIN6, GEMIN7, GET4, GFM2, GINS3, GOLGA1, GOLGA4, GOPC, GPATCH8, GPRIN1, GRPEL2, GRWD1, GTF2F1, GTF2F2, H1-10, HABP4, HAUS6, HBS1L, HCCS, HDGFL2, HK2, HLA-B, HMGA2, HMGCS1, HOXC10, HSP90AA1, HSP90B1, HSPA13, HYI, IAH1, IDH3A, IFT38, IFT81, IGSF8, INPP4A, IQSEC1, IREB2, ISCA1, ISOC1, ITPRID2, JMJD6, JUN, KANSL1, KAT2A, KDM3A, KIF5B, KLC1, KLC2, LARP4, LARP4B, LATS1, LCMT2, LNPEP, LONP1, LPCAT1, LRCH1, LRRC8A, LSR, LUC7L2, LUC7L3, LZTFL1, MAP1A, MAP2K4, MAP3K20, MAP4K4, MAPRE3, MBLAC2, MCAT, MCL1, MCRIP1, MCRIP2, MED26, METTL16, MGME1, MMADHC, MRPL45, MTAP, MTF2, MTFR1L, MTMR2, MTO1, MYG1, MYH10, MYL6B, NAA35, NCEH1, NCOA3, NEDD4L, NEK7, NFKB2, NHLRC2, NKRF, NME7, NRDE2, NSD2, NT5DC2, NUDCD1, NUSAP1, ORC1, OSCP1, OXCT1, P3H1, PANK4, PARD6B, PBK, PDCD6, PDIA4, PDSS1, PGM1, PGM2L1, PHF6, PIBF1, PIKFYVE, PKM, PLK1, PLS3, PNN, POLR3C, POLR3F, PPAT, PPCDC, PPID, PPIF, PPP1R9B, PPP2R1B, PPP2R2D, PPP2R5E, PPP3CA, PPP3R1, PPP4R1, PRC1, PRKD2, PRP4K, PRPF39, PRPF4, PSMG3, PTGR2, PTPN11, PTPN13, PTPRJ, PTRH2, PTRHD1, PTS, PYGO2, QDPR, QRSL1, QSOX2, RAB7A, RAB9A, RANGRF, RAPH1, RAVER2, RB1CC1, RBM17, RBM26, RBPJ, REPS1, REXO1, RFX5, RFXAP, RHOB, RIF1, RNASEH1, RNF220, RNGTT, RPP30, RPP40, RPRD1A, RPTOR, RRN3, RSRC2, RTCB, RTN4IP1, SBF1, SBNO1, SCAF1, SCAF11, SECISBP2L, SEL1L, SGO2, SLC27A2, SLC39A6, SLC3A2, SLC4A2, SLC4A7, SLK, SMARCAD1, SMNDC1, SMS, SMYD2, SNAP47, SNAPC4, SNX16, SON, SPAG7, SPG21, SPTLC2, SREK1, SRPRA, STAG2, STAT1, STK3, STMN1, STRBP, STRN3, STUB1, STX12, STX3, STXBP1, TAF9B, TARS1, TBC1D10B, TBL1XR1, TDRD3, TENT4B, TERF2, TERF2IP, TGOLN2, THNSL1, TLK1, TMA16, TNFRSF10B, TOMM5, TPD52L2, TPM1, TRIP10, TRMT112, TRMT2A, TRMT61B, TRUB1, TRUB2, TTC9C, TUT1, TXLNG, TYSND1, U2SURP, UAP1, UBE2G1, UBE2M, UBE2S, UBE2V2, UBE3A, UFD1, UNC119B, USP25, USP42, VAMP7, VGLL4, WAPL, WASF3, WDR1, WDR4, WDR54, WDR76, WDR83, WDR89, XRCC4, YRDC, YTHDF3, ZBTB11, ZCCHC3, ZHX3, ZNF286A, ZNF787, ZNF800, ZNHIT2, ZNHIT6
Column: EMMM-15-e15674-s016.xlsx-Dataset_EV1-Upregulated_by_miR-31_in_HaCaT_cell
Caption: expression in psoriasis by comparing skin biopsies from healthy control and psoriatic patients (Fig **EV1**)  Dataset EV1  Click here for additional data file

Genes (426): AAMDC, ABCD3, ABI2, ABRAXAS2, ACADSB, ACAT1, ACSL4, ACTN4, ADAM17, ADD1, ADD3, ADSL, AGFG2, AHCYL1, AHDC1, AKAP13, AKR1B1, ALAD, ALDH1B1, ALDH2, ALDH3A2, ALDH6A1, ALDOA, ALDOC, AMBRA1, AMFR, AMOT, AMOTL1, ANK3, ANKFY1, ANKRD52, ANXA4, AP1M1, AP3D1, AP5Z1, ARAF, ARFGEF2, ARHGEF2, ARID1A, ASS1, ATAD2B, ATF7, ATF7IP, ATG13, ATG2A, ATL2, ATL3, ATP11C, ATRX, ATXN2L, BABAM1, BABAM2, BCL9, BCOR, BIN1, BRCA1, BRCC3, BSDC1, C5orf22, CALR, CASKIN2, CASP2, CASP6, CBX6, CCAR2, CCDC22, CCDC32, CCDC50, CCNB2, CCNT1, CDC42EP1, CDC42EP4, CDCA7, CDK2, CDK6, CDKAL1, CEP170B, CEP250, CEP41, CEP85, CGN, CHD3, CHEK2, CHMP1A, CHMP7, CHORDC1, CLASP2, CLINT1, CNBP, CNOT12, COASY, COBLL1, COLGALT1, COQ8A, COQ8B, CROT, CRTC2, CSNK1E, CTNND1, CUL4B, CUL5, DAG1, DBNL, DCBLD1, DCBLD2, DDX19A, DDX19B, DDX21, DHCR24, DHFR, DIAPH1, DNPEP, DOCK1, DPF2, DPH1, DPH2, DPH5, DSC3, DST, DTL, DUSP3, EEF1A2, EEF1D, EEF2K, EFHD2, EFNB1, EFTUD2, EHHADH, EIF2B1, EIF4A2, ELAVL1, ELMO2, EP300, EPPK1, EPS15, EPS8, ESCO2, EVPL, EXD2, FADS1, FAM120A, FBXO7, FDFT1, FECH, FHL3, FLOT1, FNDC3A, FOXO3, FPGS, GATAD2B, GCLM, GGA2, GIGYF1, GIT2, GLRX, GLUL, GPD2, GRK2, GSR, GSTCD, GTF2E1, GTPBP1, HACL1, HADH, HASPIN, HECTD3, HIBCH, HIF1AN, HLA-A, HLA-C, HMGN5, HNRNPA0, HOMER1, HOOK2, HSPA12A, HSPA2, HSPB1, IDE, IDH1, IDI1, IKBKB, ILK, IMPDH2, ISCA2, ITPA, KDM2A, KIF13B, KIF18B, KLHL22, KMT2B, KMT2D, L3HYPDH, L3MBTL3, LAMTOR1, LASP1, LCMT1, LIMS1, LPP, LRRC41, LSS, LZTS2, MAGED1, MAGI3, MAML1, MAP1B, MAP2K3, MAP4, MAVS, MCM10, MCM2, MCM3, MCM4, MCM5, MCM6, MCM7, MDK, MDN1, ME2, METTL13, METTL3, MMAB, MMS19, MPI, MPP7, MRTFA, MRTFB, MSH3, MTA2, MTMR1, MTMR3, MYH14, N4BP1, NAGK, NARF, NCOA7, NCOR2, NCSTN, NEFL, NF2, NIP7, NLRX1, NMRAL1, NOAZFP, NOP2, NSF, NUB1, NUFIP2, NUMB, NUMBL, NUP214, NUP62, NUP88, OBSL1, OSTF1, OTUD5, OXSR1, PALLD, PAPOLG, PARP1, PBX1, PBXIP1, PC, PCBD1, PCID2, PCYOX1, PDHX, PDLIM7, PEX19, PEX5, PHF8, PIK3C2A, PIP5K1A, PIR, PITHD1, PKMYT1, PKN2, PLEKHA7, PLOD1, PLXNB2, PML, PNPO, PODXL, POFUT1, POLDIP2, PPFIBP1, PPHLN1, PPIL2, PPME1, PPP1R12C, PPP1R13L, PPP1R7, PPP6C, PPT1, PRCP, PRDX3, PREB, PRKAR2A, PRKRA, PRMT2IP, PRR14L, PRRC2B, PRXL2A, PSME2, PSMG2, PTGFRN, PTPN23, PXN, PYCR1, PYCR2, QKI, RAB11FIP5, RAB5B, RAB5C, RAI1, RBM23, RBM47, RBMS1, RC3H1, RDX, RECQL5, RIPOR1, RNF114, RNF181, RNF213, ROCK2, RPAP1, RPIA, RREB1, RSBN1, RSU1, RUFY1, RUFY2, RXRB, SAMHD1, SBDS, SDCBP, SEC16A, SFN, SH3BP1, SH3PXD2B, SKP2, SLC25A11, SLC2A1, SLC5A6, SMARCA1, SMARCC2, SMARCD1, SND1, SNX17, SNX4, SNX7, SPECC1, SPOUT1, SQSTM1, SRC, SRCAP, SRI, SSRP1, STARD7, STAU2, SUFU, SUPT16H, SYAP1, SYNRG, TACC1, TAP1, TARBP1, TBC1D13, TCEAL1, TDRD7, TES, THEM6, TIA1, TJAP1, TK1, TM9SF4, TMED8, TMEM109, TMEM43, TNIP1, TOLLIP, TOR1AIP2, TPM4, TRAF6, TRIM47, TRIP12, TSPYL1, TTC27, TTF2, TTI2, TXLNA, UBAP2, UBAP2L, UBQLN4, UGDH, UNC45A, URI1, USP19, USP28, VASP, VAT1, VAV2, VCL, VPS26B, VPS37B, VPS39, VRK3, WASF2, WBP11, WDR55, WDR6, WWP2, YKT6, YWHAH, ZC3HAV1L, ZHX2, ZMYM3, ZNF185, ZNF280C, ZNF292, ZNF362, ZNF384, ZNF503, ZNF512, ZNF592, ZNRF2
Column: EMMM-15-e15674-s016.xlsx-Dataset_EV1-Downregulated_by_miR-31_in_HaCaT_cell
Caption: expression in psoriasis by comparing skin biopsies from healthy control and psoriatic patients (Fig **EV1**)  Dataset EV1  Click here for additional data file

Genes (492): AAGAB, AAMP, ABT1, ACAT2, ACBD6, ACTR5, ADAT2, ADGRL2, AFG2A, AFG2B, AGAP3, AGO2, AIDA, AKAP8L, ALG5, ALYREF, ANKLE2, ANKMY2, APLP2, APMAP, ARB2A, ARGLU1, ARHGDIA, ARHGEF18, ARL1, ATP6AP1, AURKA, BAK1, BANF1, BBX, BCCIP, BCLAF1, BIRC5, BLMH, BLTP3B, BNIP1, BPGM, BUB1, BUB3, BUD23, BUD31, BYSL, C12orf43, C12orf57, C3orf38, C5orf22, C8orf33, CAB39, CALU, CAMSAP2, CAPN7, CAPRIN1, CASK, CCDC117, CCDC12, CCDC174, CCDC59, CCDC86, CCDC9, CCNH, CDC123, CDC20, CDCA2, CDK13, CDK8, CDT1, CENPH, CEP170, CEP43, CEP55, CEP97, CETN2, CFAP36, CFDP1, CHEK1, CHERP, CHID1, CIRBP, CISD2, CIT, CLIP2, CLSPN, CLUH, CNOT7, CNPY3, COA7, COG2, COG3, COIL, CREBZF, CRK, CTBP2, CTDSPL2, CTNNAL1, CWC15, CWF19L2, CYCS, CYRIB, DCAF7, DCUN1D5, DDOST, DDX10, DDX18, DDX28, DDX47, DDX49, DDX5, DHX16, DHX40, DNAJA1, DNAJB11, DNAJC3, DNAL1, DOHH, DPH6, DTL, DYNC1LI2, E2F3, ECD, EEA1, EIF3B, EIF5B, ELOA, ELOB, ELOC, ENDOG, EPN1, ERCC5, ERCC6L, ERLEC1, ESF1, ESS2, ESYT2, EXOSC4, EYA3, FAM120C, FBXO28, FIGNL1, FIRRM, FOXK1, FXR2, GABPA, GALNT1, GALNT2, GAN, GATC, GEMIN6, GET4, GINS1, GINS2, GINS3, GINS4, GIPC1, GMEB1, GMEB2, GMFB, GMNN, GNAI3, GNE, GNL2, GNL3L, GOLGA1, GOLGA4, GOPC, GPRIN1, GPX4, GRWD1, GTF2B, GTF2F1, GYG1, H1-10, HAUS7, HDAC2, HDAC4, HDGFL2, HEMK2, HMGCS1, HNRNPD, HNRNPH1, HNRNPL, HRAS, HS2ST1, HSP90AA1, HSPA1A, IAH1, IFT52, ILKAP, ILRUN, INTS13, INTS14, IQSEC1, IRF2BP2, ISOC1, ITPRID2, JUN, KAT2A, KCMF1, KCTD12, KCTD5, KDM2B, KDM3A, KIF11, KIF1B, KIF23, KLC2, KPNA2, KTI12, LANCL1, LANCL2, LARP4, LARP4B, LATS1, LCOR, LMAN2, LRCH1, LRRC14, LRRC8A, LSG1, LSR, LTV1, LUC7L, LUC7L2, LUC7L3, LZTFL1, M6PR, MAD2L1, MAP2K4, MAP3K2, MAPRE3, MAT2A, MCL1, MCRIP1, MED10, MED26, MED4, METAP2, METTL16, METTL2B, MKI67, MKLN1, MKRN1, MNAT1, MOCS2, MORF4L1, MPRIP, MRFAP1, MRM3, MTAP, NCBP2, NCOA3, NCOR1, NDUFAF4, NEK7, NFKBIL1, NME7, NOL11, NOP16, NOPCHAP1, NRBF2, NSD2, NSDHL, NSMCE2, NSRP1, NUBP1, NUDT1, NUFIP1, NUSAP1, ORC6, OSBPL2, OSCP1, PAK4, PANK4, PATL1, PBK, PDCD6, PDCL3, PDIA4, PDSS1, PEF1, PFDN1, PFDN2, PFDN4, PFDN5, PFDN6, PGM2L1, PHC3, PIAS1, PIAS4, PIP4K2B, PLK1, PLS3, PNN, POGK, POLE3, POMP, PPID, PPIE, PPIH, PPIL4, PPP2R1B, PPP2R2D, PPP2R5E, PPP4R3A, PPP4R3B, PRP4K, PRPF38B, PRPF39, PRPF4, PTPN13, PTRH2, PTS, PUF60, PURB, QRSL1, R3HCC1, R3HCC1L, RAB18, RAB2A, RAB7A, RAB8A, RAB9A, RABGGTB, RACGAP1, RAD51C, RAP1A, RAVER2, RB1CC1, RBFOX2, RBM17, RBM19, RBM26, RBM42, RBMX2, RBPJ, REXO1, RFC1, RHOB, RIF1, RNF138, RNF220, RNGTT, ROBO1, RPF2, RPN2, RPRD1A, RPTOR, RRM2, RRN3, RRP36, RRS1, RSL24D1, RSRC2, SBF1, SBNO1, SCAF1, SCAF11, SCNM1, SDF4, SEC11A, SEC62, SFT2D3, SGF29, SGTA, SHCBP1, SHTN1, SLC12A7, SLC3A2, SLC4A2, SLC4A7, SLC7A5, SLK, SLX9, SMAD4, SMAD5, SMAP1, SMARCAD1, SMN1, SMNDC1, SNAPC3, SNAPC4, SNUPN, SON, SPEN, SPG21, SPTLC2, SPTY2D1, SREK1, SRPRA, SRRM1, SRSF11, SRSF3, SRSF6, STAG2, STAT1, STEEP1, STK3, STMN1, STRAP, STRBP, STRN3, STX12, STX18, STX8, STXBP1, SUV39H1, TAB2, TACC3, TAF10, TAF4, TAF8, TARS1, TASOR2, TBC1D10B, TBL1XR1, TCAF1, TCOF1, TDP2, TERF2IP, TFB2M, TFRC, TGOLN2, THAP12, THNSL1, TK1, TM9SF2, TM9SF3, TMA16, TMCO1, TMED10, TMED4, TMED9, TMX3, TNRC6A, TRAF2, TRMT112, TRNT1, TSLIG3B, TTC9C, TUT7, TXLNG, UBE2C, UBE2E3, UBE2R2, UBE2S, UBE2T, UBL5, UBXN2B, UFD1, UNC119B, URGCP, VBP1, VGLL4, VPS4A, WAPL, WASF3, WDR1, WDR4, WDR48, WDR70, WDR73, WDR76, WDR77, WEE1, WRAP53, XPA, XRCC3, XRCC4, XXYLT1, YIF1B, YJU2, YRDC, YTHDF3, ZBTB11, ZBTB7A, ZC2HC1A, ZCCHC3, ZFP91, ZKSCAN1, ZMPSTE24, ZMYM1, ZMYND11, ZNF106, ZNF24, ZNF593, ZNF622, ZNF746, ZNF787, ZNF800, ZNHIT2, ZNHIT6, ZNRD2, ZWINT
Column: EMMM-15-e15674-s016.xlsx-Dataset_EV1-Upregulated_by_miR-31_in_HEK_293T_cell
Caption: expression in psoriasis by comparing skin biopsies from healthy control and psoriatic patients (Fig **EV1**)  Dataset EV1  Click here for additional data file

Genes (564): AACS, ABCD3, ABCF3, ABHD16A, ABRAXAS2, ACAA2, ACADM, ACADSB, ACAT1, ACOT9, ACP6, ACSL1, ACSL4, ACTN4, ADAM10, ADD3, ADSL, AFF4, AGA, AGFG2, AHCYL1, AHDC1, AHNAK, AK4, AKAP11, AKAP13, AKAP9, AKR1B1, ALDH1B1, ALDH6A1, ALDH7A1, ALDOC, AMBRA1, AMDHD2, AMOT, ANK3, ANKFY1, ANKRD52, ANXA11, ANXA3, ANXA4, AP1B1, AP1M1, AP5Z1, APP, ARAF, ARFGEF2, ARHGEF1, ARHGEF10, ARHGEF11, ARHGEF2, ARID1A, ARMC8, ASPSCR1, ASS1, ATF7, ATG13, ATG2A, ATG9A, ATL2, ATL3, ATM, ATP11C, ATP13A1, ATRX, BABAM1, BABAM2, BAZ2A, BCKDK, BCOR, BIN1, BRCA1, BRCC3, BRMS1, C11orf68, C1orf198, C1orf50, C2CD5, CALR, CAP2, CAPN1, CARMIL1, CASKIN2, CASP2, CBFB, CBL, CC2D1A, CCAR2, CCDC50, CCNB2, CCNT1, CDC25C, CDC42EP1, CDC42EP4, CDK16, CDK2, CDK6, CDK9, CDKAL1, CENPE, CEP131, CEP170B, CEP250, CEP290, CEP41, CGN, CHD1L, CHD2, CHD3, CHMP7, CHORDC1, CHTF18, CIAO2B, CIP2A, CKAP4, CLASP2, CLINT1, CMPK1, CNBP, CNOT12, COASY, COBLL1, COLGALT1, COQ8A, COQ8B, CRTC2, CTH, CTNND1, CTU1, CUL5, CYB5R4, DBNL, DCAF6, DCAF8, DCBLD2, DCP1A, DDX19A, DDX19B, DDX42, DENND4C, DGKH, DHCR24, DHFR, DHX33, DIAPH1, DNPEP, DOCK9, DPM1, DRG2, DSC3, DSP, DUSP3, DUSP9, DVL2, ECHDC1, EEF1A2, EEF2K, EFNB1, EHBP1, ELF1, ELMO2, ENO2, EP300, EPS15, ETHE1, FAM114A2, FAM120A, FANCI, FASTKD4, FBLIM1, FBN2, FBXO7, FDXR, FECH, FHL2, FHL3, FLOT1, FNDC3A, FNDC3B, FOXO3, FPGS, FYCO1, GAA, GCLM, GCN1, GGA2, GIGYF1, GIT2, GLUL, GPD2, GRHPR, GRIPAP1, GRK2, GSS, GSTCD, GTF2E1, GTPBP1, H1-0, HACL1, HACL2, HADH, HAUS5, HAX1, HEATR6, HECTD3, HECTD4, HERC2, HGH1, HGS, HIBCH, HIF1AN, HLA-A, HMBS, HMGN5, HNRNPA0, HOMER1, HPS5, HSPB1, IDE, IDI1, IFRD1, IGF2BP3, IKBKB, IKBKG, ILK, INF2, INPPL1, INTS3, INTS6, IQGAP3, IRGQ, ISCA2, ISYNA1, ITGA6, ITPA, KATNB1, KDM6A, KIF13B, KIF18B, KIF20B, KIF3B, KMT2B, KMT2D, KNTC1, L3HYPDH, LAMC1, LAMTOR1, LARP1B, LASP1, LCMT1, LENG8, LIG1, LIG3, LIMS1, LMO7, LPP, LRSAM1, LSS, LZTS2, MAGED1, MAN2C1, MAP1B, MAP2K3, MAP2K6, MAP7D3, MAPK7, MAPK8, MAPKAPK2, MAVS, MBLAC2, MCM2, MCM3, MCM3AP, MCM4, MCM5, MCM6, MCM7, MDN1, ME2, METTL13, METTL14, METTL3, MICALL1, MID1, MLLT1, MMAB, MMS19, MOV10, MPG, MPI, MPP7, MRI1, MRPL21, MRPL22, MRPL38, MRTFB, MSH3, MTG1, MTR, MYCBP2, MYO1C, MYO1D, N4BP1, NAGK, NAPA, NARF, NARS2, NAV1, NCKIPSD, NCSTN, NDRG1, NDRG2, NEDD4L, NF2, NFATC2IP, NGLY1, NHERF2, NHSL1, NIP7, NISCH, NLRX1, NOP2, NOTCH2, NSF, NTPCR, NUFIP2, NUMB, NUP153, NUP214, NUP88, OBSL1, OPTN, OSBPL1A, OSGEPL1, OXSR1, PACS1, PACSIN3, PALLD, PALM2AKAP2, PARP1, PBX2, PBXIP1, PC, PCBD1, PCCB, PCK2, PCNT, PCYT2, PDCD4, PDHX, PDPR, PEX19, PEX3, PEX5, PGM2, PGM3, PHF8, PHKA2, PHLDB3, PI4KA, PIK3C2A, PITHD1, PKMYT1, PKN2, PKP2, PLCB3, PLEKHA5, PLEKHA7, PLIN2, PLOD1, PLOD2, PML, PNPO, POLB, POLD1, POLDIP2, POLR3A, POLR3B, PPFIBP1, PPIL2, PPME1, PPOX, PPP1R12C, PPP1R7, PPP6C, PPP6R3, PPT1, PQBP1, PRDX3, PREB, PREPL, PRKAR2A, PRKRA, PRMT2IP, PRR12, PRR14, PRR14L, PRRC2B, PSME1, PSME2, PSTPIP2, PTGFRN, PTPN12, PTPN23, PUS7, PXDN, PXN, PYCR1, PYCR2, QKI, RAB11FIP5, RAB5B, RABGGTA, RASA1, RB1, RBBP9, RBM23, RBM3, RBM47, RBM5, RBMS1, RC3H1, RCC1L, RCCD1, RECQL5, RFX5, RNF123, RNF181, RNF213, RNF214, RPAP1, RPIA, RPS6KA5, RPUSD3, RREB1, RRP9, RSBN1, RSF1, RSRC1, RSU1, RTKN, RXRB, S100A10, SACK1H, SBDS, SCAMP2, SCARB2, SCLY, SDHAF2, SEC16A, SEC22B, SENP3, SEPHS2, SERPINB1, SERPINB6, SESN2, SF3A2, SFXN2, SH3BP1, SH3PXD2B, SHMT1, SKP2, SLAIN2, SLC25A11, SLC2A1, SLC5A6, SMARCA1, SMARCA2, SMARCC2, SMARCD1, SND1, SNX15, SNX17, SPAG1, SPECC1, SPG11, SPOUT1, SPTBN2, SRBD1, SRC, SRCAP, SRGAP2, SRRM2, STAM2, STAT3, STK38, TACC1, TAF15, TANC1, TARBP1, TARS2, TBC1D13, TBC1D9B, TES, THEM6, THYN1, TIA1, TJAP1, TMED8, TMEM109, TMEM214, TMEM43, TNIK, TOLLIP, TOM1L1, TONSL, TOP3A, TRAF6, TRIM25, TRIM3, TRIM65, TRIOBP, TRIP12, TSC22D3, TSNAX, TST, TTF2, TTI1, TTI2, TUBB2A, TXLNA, UAP1L1, UBAP2, UBE4A, UBE4B, UBQLN4, UBXN4, UGDH, UNC45A, USP13, USP19, USP28, USP36, VAMP2, VARS2, VASP, VAT1, VCL, VPS11, VWA8, WASF1, WASHC2C, WASHC5, WBP11, WDR37, WDR55, WDR59, WDR7, WDR91, WWP2, YOD1, YWHAH, ZC3HAV1L, ZFAND1, ZFC3H1, ZFYVE19, ZHX2, ZMYM3, ZMYND8, ZNF280C, ZNF318, ZNF362, ZNF512, ZNF592
Column: EMMM-15-e15674-s016.xlsx-Dataset_EV1-Downregulated_by_miR-31_in_HEK_293T_cell
Caption: expression in psoriasis by comparing skin biopsies from healthy control and psoriatic patients (Fig **EV1**)  Dataset EV1  Click here for additional data file

Genes (28): ARID1A, ARPC5, BAP1, CDK1, DKK1, DMD, ETS1, FOXO3, GNA13, HIF1AN, ITGA5, MAP4K4, MCM2, MET, MLH1, MPRIP, NFAT5, NUMB, PPP2R2A, RASA1, RDX, RHOA, SMAD4, SRC, STMN1, WASF3, XRCC5, YY1
Column: EMMM-15-e15674-s010.xlsx-Table_EV1-Target
Caption: expression in psoriasis by comparing skin biopsies from healthy control and psoriatic patients (Fig **EV1**)  Table EV1  Click here for additional data file

Paper: PMC10086589
